Paper: PMC12330366
Gene lists read by software from the paper's tables and supplementary files (Rummagene). Names were converted to human gene symbols, whatever the organism studied; row order is not kept.

Column: NIHMS2099528-supplement-3.xlsx-EV__EV--external_gene_name
Genes (94): PRPS2, TPR, NOL11, PRPF19, H1-0, GRK2, PRPF8, PRKACB, UBL4A, PPP1R9B, VAT1, FASTKD4, ZC3H12B, OPRM1, METAP1, OGT, MANF, NUCKS1, KCTD3, THUMPD3, AHNAK, CANX, CDC25B, RPN2, IPO8, CEP55, PHB2, ISG15, SPIDR, C9orf57, USP5, NIBAN1, IRF2BPL, CSE1L, HDLBP, PRDX6, PAPOLA, RAD21, PPP6R3, MFN2, LEMD3, LRRC42, CFAP97D2, LTAP1, STT3B, PHGDH, PPP3R1, DCAF13, NSMAF, H2BC14, AP1AR, CFAP107, PPP1R15B, IRS1, U2AF2, TRIM37, NTSR1, UBXN4, CDC27, TSR1, SLC38A2, PHB1, WDR72, DESI2, RPL36A-HNRNPH2, SRP72, DHCR24, CHRM5, STARD7, EMC6, DDB1, MDH1, RSBN1, IARS2, PRMT1, SDHC, ERRFI1, NBEAL1, CDC20, AKAP12, TSN, TRIB1, HNRNPU, HDAC1, ZFR, PRPF39, PSMD2, CNOT1, SACK1B, P4HB, MIDN, OAT, DYNC1H1, ATP5MC3

Column: NIHMS2099528-supplement-3.xlsx-WT__WT--external_gene_name
Genes (247): GNPTAB, CNOT6, MYO1B, SH3KBP1, TUBB4B, DLG1, USP24, SSRP1, ACOX1, RBM39, ANTXR1, SUPT16H, NUS1, HNRNPA2B1, CAB39, URB2, RAVER2, RBBP8, SDHD, APEX1, EIF3L, LARP4B, USP25, CYP24A1, ENOPH1, APRT, SLC38A1, NDUFC2, PRDX1, MBNL1, CLU, CCNT2, MCM3, NUCKS1, EEF2, DTL, APLP2, EIF5AL1, RNF216, TXNRD1, PTEN, GRINA, ADAM10, PTDSS1, NQO1, YWHAG, CMSS1, DEK, INTS2, ABCE1, CCT2, CERS2, FUBP1, CACYBP, BUB1B, TRIM33, EXT2, ACTG1, PGK1, ABCC2, SRRM1, DST, SARS1, SNX14, DSP, PCGF5, H2BC5, STMP1, FAM177A1, NAT10, MT-ATP6, ANLN, IPO7, CAV1, ADD1, LTA4H, DPYSL2, TUBB, TNIK, SLC25A39, PSMD3, HINT1, PTGFRN, PPP1CB, OR51I1, RRM2B, TMEM64, H4C11, MTAP, TGOLN2, UBE2D2, PSMB6, C16orf46, MEMO1, SON, CCT4, PRKDC, PI4KA, DDX5, GINS1, GOT1, NELFE, PAPSS1, EIF2AK1, TNFRSF1A, HSP90AA1, PPIA, RANGAP1, UBE2Z, LIN7C, SURF4, CDC42, MCM7, SUMO2, PHB1, MTHFD1, NCAPH, EPN2, PRKACB, RBM23, SOD1, RBM3, CLTC, NIPA2, SRP72, TERF1, NR2C2, ZFR, NQO2, MYL6, CAPRIN1, THOC2, MRPS33, E2F4, MARCKS, MARCHF6, ANKRD10, SGPL1, RIF1, PDHB, LRRC59, ANP32E, JKAMP, CYFIP1, ZNF627, ACACA, CPOX, NAA50, PRR14L, HSP90AB1, VDAC3, DNAJC25-GNG10, ZC3H13, PPP1R15B, VDAC1, USP16, SULT1B1, TCAF2, HNRNPA0, EIF4A3, NKTR, LTAP1, FSCN1, PDZD8, DCAF7, RPS7, WIPI2, CLDN12, SLF2, SPTBN1, PFN2, CANX, H3C6, XRN2, KPNA1, FNBP4, BAZ2A, STARD3NL, C12orf75, FANCD2, RPL23, MT-CO1, FBXO21, OGT, CEP97, DMAC2, CCT5, TWF1, OSER1, FAT1, GSR, POP1, NDFIP1, SRGAP1, ZBTB11, SLC38A2, RRP36, EIF4G2, MTHFD2, IPO5, NDUFA8, TNKS, SMC1A, FANCI, TCP1, USP9X, VMP1, VPS13B, BCAR3, PPP1CA, RAD21, DNPH1, CNOT1, ACSL3, SUZ12, DKC1, CAND1, H2AC21, RFC3, RPL38, PDP1, EIF1, CDC6, SUPT4H1, RPN1, ATP5F1A, AGPAT5, AP3D1, GATD1, ACO1, CDCA4, ORMDL3, WASHC5, CNBP, BUB1, AP3S1, TMEM50A, DNTTIP1, STRBP, ITPRID2, RPL5, GET3, SEPTIN11, ADSS2, AP4E1, EIF3D, THOC7

Column: NIHMS2099528-supplement-3.xlsx-KA__KA--external_gene_name
Genes (170): PTPRU, RFC5, SFT2D1, UBE2J1, MYO9B, TTC3, ARID2, PGM2, TPD52L2, SAE1, TXLNA, CCT8, PPP1R12A, SLAIN2, AKAP10, RPP14, MAT2A, FANCA, CD47, TPR, IER3IP1, PCBP2, ATP6V0A1, STOML2, BOP1, KARS1, DYNLL2, PFAS, MRPL42, GSTO1, RBBP7, TGFBR1, TMED5, MTAP, ATP5F1C, PRKACB, DESI2, SLC25A5, MACF1, PRDX6, UBR5, VAPA, PPP1R9A, ATP6V1B2, NDUFS1, MKLN1, CNIH1, U2SURP, LARP4, PRKDC, ECPAS, ITPRID2, PTCD3, NAPG, PRC1, SEC23A, TAB2, SYNJ2BP-COX16, SCD, NCKAP1, EIF3C, PAICS, ATP1A1, CCT6A, RLIM, SLC35A3, USP9X, NOL9, CUL4B, ACLY, ITGAE, SPOPL, MMADHC, STAT3, VAMP3, ACSL4, PTTG1IP, PRELID1, WDR6, IMPA2, DRG1, MCM8, SLC71A2, SETX, CDV3, DIS3, IFT38, MTX3, PNP, SRGAP2B, TASP1, SLC30A5, CYCS, GCN1, AHSA1, MCM3, NCAPD2, HEXB, SUZ12, FANCI, PRMT5, ITPR3, MRPL19, EIF3A, ASPH, WDR3, TNKS2, TAF2, TFRC, EDEM3, TOMM70, NOC3L, MORF4L1, AGO2, ZNF639, RNF141, DST, WAPL, PANK3, PHIP, ENOPH1, CDC27, SENP6, SYTL4, SLBP, SMC6, ATP6V0D1, USP22, ILF3, APMAP, PTP4A1, RDX, STT3B, DTL, ASCC3, ORC4, CLPX, TRAM1, ELP2, GSR, TENT4B, KIF20B, ANP32E, SLC38A2, RNF10, NDUFA5, TBL1XR1, H2AZ2, LRRC59, DCP2, FAR1, ATP2A2, MT-CO1, HEATR3, ECT2, PDZD8, HIPK3, GABARAPL1, GARS1, FBXL4, SFXN1, SMPD4, STAT2, DENND6A, PAFAH1B1, TGFA, TIGAR, FAM220A, PHF3, PLRG1

Column: NIHMS2099528-supplement-3.xlsx-WT__EV-external_gene_name
Genes (264): OXSR1, GPRC5A, TIPARP, NIP7, LRRFIP2, LRPPRC, CNOT9, HSPH1, PTBP2, MCL1, IPO8, CARNMT1, POLR1B, DST, SRRM2, CDS2, PAFAH1B3, SLC38A1, TPD52L2, FEM1B, NCSTN, PAFAH1B1, GPI, GPR161, ISG15, LEMD3, UBA3, CISD1, GNL3L, GRK2, NEO1, ERRFI1, HPS5, LGALS3BP, IER2, EAF1, MINDY3, MEA1, HNRNPL, RPL41, MRRF, EXT2, GNA13, AHNAK, SDHC, SLC16A1, PRPF8, NBPF1, PTTG1IP, MYLIP, TPR, HSPA9, OSBPL8, SCARB2, ZBED6, HLA-B, IER3, MCM3, RAD23B, BIRC6, RRP1B, PAICS, USP48, RCN1, HAPSTR1, MATR3, MKI67, SEPTIN11, ESD, DBI, EIF4G1, BNIP3L, SLC12A2, WDR6, GMFB, LBR, H3C15, USPL1, PPP1R9B, IPO7, FAT1, PRRC2C, STK25, TBL2, TMEM50A, SRSF6, ZCRB1, DBF4, WARS1, VMP1, CAV1, TASOR2, RALB, DR1, ZNF639, ANAPC4, APMAP, HIPK3, TSPYL1, BCL2L2, MRPL30, OSGIN2, MAP3K4, SUGP2, AZIN1, H2AC7, C9orf57, MRPS7, PTPN3, MED13L, SUPT16H, TRIM27, PRKACB, PSMD7, UBR4, TGFBR1, HNRNPH3, DKK1, AKT2, AKAP12, SLC25A3, MAL2, CREBZF, NUP155, CPNE7, MBNL2, SPIDR, MCTP1, SQSTM1, ABLIM1, HNRNPUL1, AGO2, PDP1, CSNK1A1, HSPA8, APBB2, NAXD, SMCHD1, CAB39, PNP, NBR1, MACROH2A1, PHB2, TBL1X, CD81, PALLD, ZFR, COPB1, NR4A2, CDC50A, METTL9, HSP90AA1, RNF149, SLC20A1, BOP1, SLC29A1, B2M, RHBDD1, VTA1, ITPRID2, CCDC200, PDK3, EIF5, ECT2, C8orf33, PABPC1, SRSF2, COPS7A, MTF1, SOS1, H1-0, CFAP97, OAT, HS2ST1, NUP188, UBE2H, H2BC14, SCP2, HBS1L, PCM1, PRKAA1, NOTCH2, ATP6V0E1, COMMD3-BMI1, CLPTM1L, CANX, BMS1, CBFB, CLDND1, KPNB1, CSNK1D, KCTD3, PRR14L, SLC38A2, NAA15, TCAF2, RAB4A, HUWE1, USO1, MLEC, SMG1, PGP, CYP24A1, SF3B1, LCOR, PARP15, MRPL27, EFR3A, CORO1C, ATMIN, GPX1, MDH1, GLS, DYNLL2, TIAM1, CDK1, PHLDA1, TM2D2, ARHGAP18, VPS26A, KCNB2, LRRC1, WDR11, SYPL1, UQCRH, NTSR1, RPL36, SCD, NOP58, HDLBP, NR1D2, NIPBL, TRIB1, AP2B1, ERLIN1, OCIAD1, MARCHF6, LRRC8B, MAPKAP1, KITLG, YTHDF3, CUL4B, CHTOP, AMD1, DDX17, TMEM14B, CYB5B, MBNL1, CNOT1, PDSS1, EMC4, LTAP1, TOMM5, DYNC1H1, HADH, XRCC6, PRPS1, BTBD1, GRN, GEMIN4, PYGL, ZNF770, CLTC, GYG1

Column: NIHMS2099528-supplement-3.xlsx-KA__EV-external_gene_name
Genes (252): NHLRC2, MMS19, TMEM14B, MIB1, CASS4, MAT2B, PRPF39, SLC38A1, GART, NFAT5, EIF2S1, TTLL12, RPA1, DCTN5, APMAP, DSG2, FAM169A, RAD23B, COPS7A, PFKP, AGPAT5, MRPS7, LIFR, PRPF19, STARD7, HEXB, LMNB1, MATR3, DIS3, CEP55, MET, FRRS1, HSP90AA1, STT3B, LRBA, COPS5, CAND1, RSBN1, PCNX4, PRP4K, SNRNP40, MED13L, IPO7, MBNL1, PKM, GTF2F1, BARD1, NR1D2, RPL22L1, SNRNP200, XRCC5, RNF149, CREBZF, P4HB, CHCHD1, TSPAN5, CAB39, RAN, ITPRID2, SRP9, MDH1, LRPPRC, CAPZA1, DEPDC1, SGTA, YOD1, CBFB, FAT1, NOL11, H2AC6, ICE1, NCBP3, RPS13, HNRNPM, USP8, KAT7, BZW1, MYO1C, PSMD7, CNOT1, CENPX, NUSAP1, THUMPD3, B4GALT5, NR4A2, MRRF, SRGAP1, SON, CCND1, ICMT, MIER1, SLC29A1, SPIDR, RPL36A-HNRNPH2, PGP, ZNF639, TASOR2, DNAAF5, ESD, SYPL1, PYGL, PHGDH, IMPACT, EIF3B, HSPA8, CSTB, PTPA, MYLIP, CDK5RAP3, DARS2, LMNA, BAP1, FASTKD4, RTN3, GRPEL2, CYB5B, PTTG1IP, TSC22D1, WDR11, NFE2L1, METAP2, SLC12A2, SUGP2, RPRD2, MRPS14, HMGXB4, OLA1, RBM14-RBM4, DCBLD2, CLTC, COX4I1, BTBD1, NUP88, COPZ1, PPFIA1, SERINC3, IPO8, TPM1, ADORA2B, PAFAH1B2, APP, MKI67, AP1AR, HDAC1, UBL4A, VAT1, SRP72, AGRN, UBE2T, UHMK1, HADH, ZNF354B, TMOD3, NARS1, COPB1, ABCD3, P4HTM, AKAP12, PABPC4, URI1, BMS1, IMPDH2, CPNE7, MSI2, TXNDC17, PNISR, KPNB1, CCZ1, ACACA, LEMD3, LBR, SHKBP1, PSMD14, SPATA20, CPNE3, GTF3C4, SRSF2, AZIN1, PSMD2, GRK2, NAXD, CDCP1, TPR, EIF5, ELK3, MIDN, FABP5, SDHC, OXSR1, TMEM9B, DST, HS2ST1, SLC71A2, HDLBP, EIF2AK1, FDPS, CANX, PDP1, AP1G1, UBA1, UBE2D2, YBX1, FBXO21, HPS5, TPX2, DDX60L, SMG1, EFCAB14, C5orf24, MARCHF6, VPS26A, PHC2, PRKAR1A, ISCU, SLC38A2, CCT8, MYH9, SCD, AP3M1, H1-0, NIP7, CBX5, RALB, CDK1, RO60, ASCC3, NIPBL, TGFBR1, ZFR, TENT4A, OSBPL8, TTC3, PRKACB, ATP1A1, SMAD4, UBE2H, SLC25A36, MPRIP, STT3A, CUL4B, DDX21, BAG2, AHNAK, TMEM33, CDS2, CASP7, PDZD8, SMC4, RBM8A, NAA15, GNB2, TCAF2

Column: NIHMS2099528-supplement-4.xlsx-EV__EV--external_gene_name
Genes (91): CCT6A, CLEC4A, LTA4H, UBB, TRIR, MAPK6, TM9SF2, OSGIN2, OLFML2A, PCSK5, LRRC8B, STT3B, BCAS3, CNOT1, STK24, MAPRE1, UHMK1, TMEM167A, POM121, TNPO1, CYREN, PIWIL2, EIF2S1, ICMT, CHFR, RPS3A, SLC38A1, NIPBL, IPO5, LYST, METTL9, EXOSC9, NAA30, EIF3D, SF3B1, FN1, ANAPC11, SMCHD1, TRA, CARS1, KLF6, NSMCE1, TRIM28, LY6E, NOPCHAP1, GSR, RAD51C, ARIH1, NDUFB5, PPIL1, UTP4, STMN1, NUP98, PPFIBP1, DST, PLK3, TLN1, CTSL, MKLN1, ELOVL6, STRAP, PSMD2, TBC1D16, MAT2A, KDELR2, EIF4G2, MAN1B1, FAM89B, WDFY1, HBS1L, MAP1LC3B, ACTN4, AP3S1, CLNS1A, MRFAP1, STOML2, CCDC47, GNAI3, RAB4A, ARHGAP29, EMC1, CCT7, NSA2, COPB1, UBE2H, MADD, DDOST, FEN1, RPL37A, OGA, NDUFS2

Column: NIHMS2099528-supplement-4.xlsx-WT__WT--external_gene_name
Genes (78): ATP13A3, FLRT2, MARCHF7, CREBL2, NUP155, SH3YL1, SLC25A36, TCTN3, FAT1, GPI, FAM169A, SETD2, PHB2, PTPN13, MAP4, UBE2D3, BBS5, PRKCH, RNF169, EIF4B, PDE12, ANKRD17, ZCCHC10, SF3B3, GPR107, ANXA10, CDK1, OGA, SDF2L1, UBR4, HMGXB4, ITGA3, TRIB1, JTB, TMEM63B, ACACA, ATMIN, ABCE1, ECT2, TRIOBP, SDCBP, MAT2A, YWHAE, SRP72, CANX, OAT, SLC30A4, RBM15B, RNPEP, EIF3B, HNRNPH3, PDE10A, TCEAL9, PYROXD2, HSPA13, SNRNP40, CAPRIN1, NOLC1, HOXA5, VPS36, ATF7IP, ATG5, MRPL42, NFAT5, ANKRD40, PCNP, HUWE1, ACO2, SUGP2, TSPYL1, ITSN2, ZBTB38, KYAT3, ABCB6, COPS4, DDX18, FAM91A1, KLF4

Column: NIHMS2099528-supplement-4.xlsx-KA__KA--external_gene_name
Genes (149): CHCHD2, OGT, TBC1D16, DEPDC1, ENPP4, M1AP, WIPF2, TNIK, EFHD2, PTEN, MLF2, PGD, LCOR, INTS13, NSF, PRMT5, VAT1, MED13L, ARL2BP, MAPK1IP1L, ATP6V0B, CDC42EP1, CD81, ZNF770, KHDRBS1, GTF3C4, PCID2, GTF2F1, CDK6, STX16, GARS1, BRIP1, AP2B1, TGOLN2, CHUK, ATP6V1F, SERPINB1, HSD17B4, RARS2, TMEM179B, EML4, PRDX6, RO60, RPL28, CRKL, PTPRF, MAT2A, SCD, PTPN1, TM9SF3, DHCR7, PMS2, KDM4A, SEMA7A, LTA4H, PGM5, SUPT5H, TIMM13, FLII, TBC1D14, CARNMT1, HELLS, PPP3CA, CLSTN1, CYFIP1, PLEKHB2, IARS1, ITPRID2, SOCS7, PSAP, HSP90B1, KIF21A, RPRD2, GCOM1, RABGEF1, TUBB3, GDA, GAK, SP1, TCF3, MYH10, GTF2IRD1, S100A14, GRHPR, ATXN3, PPFIA1, MET, PDP1, BPNT2, MKI67, CPSF2, NSA2, DHX15, ZNF250, SRP9, ZMPSTE24, CSNK2A1, NDUFA5, FAM199X, DDOST, PLXNB2, SETD7, COMMD4, FZD6, SEC24B, RIOK3, PSMA6, SEC23B, CD9, LCLAT1, TPD52L2, MCL1, PREPL, ICE1, LRRC15, EPS15L1, UBE2V2, MAPRE1, DNAJB1, CBX5, DDX17, NR1D2, RUMY4, CNOT11, TCF12, POLR1B, YWHAG, ADCY8, MLEC, GGA1, CLTC, UBA6, TMEM18, PPM1G, CYP24A1, RAB1A, UBE2G1, LPGAT1, BRI3BP, SUPT16H, TTC3, GPS1, IBTK, MBNL2, PTK2, NDUFS1, CLIC4, PDZD8, PRPF8

Column: NIHMS2099528-supplement-4.xlsx-WT__EV-external_gene_name
Genes (246): RPS3, ABT1, UROD, GSK3B, ESD, FNDC3A, CCT4, NUTF2, CSDE1, SF3B5, GNG12, RTL8C, NOL6, CTSB, CHD4, MRPL57, ENTPD7, GAPDH, TRIP12, MET, SET, FAM131A, ERMP1, RAB21, PCMT1, RPL9, CCNT2, DUSP5, MAT2A, HENMT1, P4HB, TRAPPC3, CNOT7, TNFRSF1A, SLC16A3, SUPT5H, PPP1CA, TJP1, EMC1, HDAC1, HINT1, ETF1, OR1F1, EEF2K, SSH1, SLC38A1, PARP6, RAB23, WDR72, MRFAP1, RHOA, SCAMP1, SRSF3, STT3B, PEBP1, KPNB1, ZNF219, SF3B3, TMED7, DNAJA1, USP4, FTH1, EIF1, POLE, ADAM10, ARHGAP29, DPH5, ADAM9, TSPAN1, IPO5, PWP2, ERRFI1, JKAMP, HSPB6, RAD21, FAT1, DCP1B, DDX47, RPL38, XRRA1, ACTR2, GOLGA5, EIF4G2, CDC27, HECTD4, LDHA, EMG1, U2SURP, H2AC6, DDX60, EEF1B2, PANX1, DRG1, ITPRID2, GCN1, GSR, SON, CYB5B, EIF3C, PRDX1, NRAS, OGA, VDAC1, ZNF704, TRIOBP, PAIP2, RPS16, TNRC6B, FARSB, NAA50, KIF5A, CCT6A, TBC1D16, RRAGA, RPS7, LTA4H, EEF1A1, CNOT2, ATRX, MT-ND4, SNRNP200, MADD, NUSAP1, RBM3, RPS3A, BAG6, BLOC1S2, HSP90AB1, EIF5A, BCLAF1, NFIL3, CNOT1, SLC22A23, ALOX5, DYNC2H1, MRPL3, KRT18, ZNG1E, TMEM33, ARIH1, SSR1, COPA, GET3, DHX15, METTL15, SUPT16H, EEF1G, CCT3, PARP1, EIF4A3, COPB1, MYL6, PCSK5, OGT, RPS6KC1, OSER1, ZBTB38, THRAP3, CARS1, HNRNPU, C15orf61, NSA2, TBC1D23, ABCE1, UNC80, SSRP1, CASP10, YBX1, CYP24A1, KIF3B, PSMD1, NELFE, SCAMP2, DDX25, PRKAR1A, AP2B1, CAB39, KDELR2, STIP1, IFT57, ARL6IP6, IGF2, CLTC, C16orf46, CAPZA1, EIF3L, PRR11, ADAMTS5, RPN1, ARFIP1, PRPF8, SQSTM1, SLC7A6, TRIB1, MPRIP, CTSL, TRAM1, PAIP2B, MAN1B1, SERINC1, EZR, CAV1, EIF4A2, ZNF12, JRK, SH3KBP1, NKD1, TCF4, EEF2, CSTF1, PIWIL2, SLC38A2, TMBIM6, SUMF2, P2RY10, PVR, ACO2, MAPK1, JUNB, GALE, CD200R1L, GNAI3, CHFR, ARHGAP45, CALU, MRPL50, WDR45B, GOSR2, SMC5, REC114, GLO1, NARS1, UBE2H, ZRANB1, MUC17, CNBP, ELOVL6, SMCO1, COX6A1, EHMT1, RAB3GAP2, PTP4A1, ZNF800, HSP90AA1, PGBD2, DHCR7

Column: NIHMS2099528-supplement-4.xlsx-KA__EV-external_gene_name
Genes (136): LRCH3, TXNRD1, MRPL19, EHMT1, PTP4A1, NAPG, NOLC1, PFN1, PSMD2, TBC1D16, PCDH7, WDR3, GLO1, RAB23, NUP98, EHBP1L1, SCAMP2, GAPDH, DNAH7, RIOK1, MCL1, TRIAP1, PTBP1, NSA2, CENPF, PAPOLA, EIF3C, DYNC2H1, RRM2B, PRRC2C, NUMA1, ADAM10, KANTR, RCC1, MYBBP1A, TM7SF3, KIF5B, RPL5, C15orf61, TRIM36, ZNF768, MPPE1, DSC3, ATRX, CHFR, ILF3, ZFAND6, CTR9, SRRM2, PSPC1, LOC112694756, PRDX4, HNRNPU, SLC9D1, PFN2, SEPTIN2, RPP14, SPINT2, ARID2, FLNA, ADAM9, BZW1, TIMP1, MET, CA9, APEX1, DAB1, CTDSPL2, ANLN, SLC38A2, ZFP82, FES, SCN11A, DRG1, PHLDA1, SFT2D2, TRIP12, DIS3, CXXC4, TMC7, EPHB2, TSC22D1, TBC1D23, REV3L, MRPL49, PRICKLE2, DAZAP2, NUP58, TASOR2, SPOPL, AUP1, SETD2, USO1, SRP68, RNH1, PIWIL2, HDLBP, ARIH1, SF3B3, CDCP1, CDC50A, MRFAP1, METTL15, BANF1, NAA30, PSMC6, HDAC4, SLC20A1, FARSB, EXTL3, TRIB1, H2AC19, SERPINB1, DDX21, LMCD1, BPTF, ERBIN, NPRL3, CBX3, DCXR, PMS2, TOMM22, MED13L, DDB2, UBR2, ATP5MC3, CDCA8, PI16, UBXN4, EMC1, TMEM209, H2AC6, HDAC2, SLC26A6, DSTYK, CAPN2
